Source: Rummagene, which extracts columns of genes from supplementary tables. Genes are given as human symbols even where the study used another organism, and not in the table's order.

Genes (65): ACACA, AGTR1, ASCC3, B3GAT2, BRCA2, BRD2, C4B, CASR, CCT8, CDC20, CDC5L, CNPY3, COL6A1, COMT, CYP11B1, DNTT, DPEP1, DSG2, EN1, F11, GALT, GM2A, GNAO1, GPANK1, GSN, HGF, HMGCR, HSPA4, IL12B, IL2, ITGB1, LAMC2, LDHA, MC1R, MGAT2, MITF, MYH2, MYH7, NOS1, NPY, OAT, PAX2, PAX3, POLR1C, POMC, PPP2R5D, PRRC2A, PSMA7, PTGIR, RAB18, RARS2, SFTPC, SFXN5, SLC6A3, SORD, SPTB, SSBP1, TF, TFDP2, TGFA, TGFB3, TGM1, UMPS, VAV1, VLDLR
Column: age0038-0233.nxml--Locus_symbol
Caption: are available to the entire research community through the GADIE Biological Resources Center (http://www-crb.jouy.inra.fr/BRC/index.html). **Table 1**  Autosomal loci mapped by FISH to ovine (OAR) chromosomal locationsD3S32 (ILSTS096)TCHH (previous alias: THH)CDC20CCT8CASRUMPSAGTR1GYG1 (previous alias:GYG)TFDP2TFCOL6A1D1S86 (BMS922)GALTVLDLRSFTPCGSNEN1SLC11A1 (old alias: NRAMP1)PAX3TMEM50A (old alias: SMP1)TGFABMS2621SFXN5POMCD5S3 (ETH10)D5S68 (BMS1658)HGFNPYSSBP1VAV1GM2AHSPA4CSKB071D7S49 (BMS792-D0S246)IL12BHADH (old alias:HADHSC)D6S29 (IDVGA65)HMGCRMYH7MGAT2SORDSPTBTGM1TGFB3D9S15 (BM2504)B3GAT2D9S16 (CSSM025)ASCC3D9S55 (BMS345)RARSLCYP11B1D14S19 (RM180)D14S47 (BMS1941)BRCA2ACACAMYH2LAMC2ITGB1RAB18PSMA7DPEP1MC1RGNAO1PTGIRSLC6A3IL2NOS1COMTMITFPBX2P1 (old alias: PBXP1)BRD2POLR1CPPP2R5DTNRC5BAT2BAT4C4BHSPA1B (old alias:HSP70-2)CDC5LOLA-DRA2D29S35 (BMS1112)LDHADNTTPAX2OATCYB5A (old alias: CYB5)DSG2F11

Paper: PMC2063634
